Paper: PMC12104130
Source: Rummagene, which extracts columns of genes from supplementary tables. Genes are given as human symbols even where the study used another organism, and not in the table's order.

Column: 10571_2025_Article_1567.nxml-Table_2-Gene
Genes (8): BCL2, CXCL8, MMP9, PTGS2, RELA, STAT1, TLR4, TNFRSF1A
